Gene lists read by software from the paper's tables and supplementary files (Rummagene). Names were converted to human gene symbols, whatever the organism studied; row order is not kept.

Genes (5): ATF4, KDM5B, MYC, NUPR1, SMAD7
Column: oncotarget-07-3128.nxml--WT_MEFs
Caption: To examine how the presence or absence of BTG**1**  Ingenuity upstream regulator analysis of the transcription factors regulating the expression of the genes that we found to be differentially expressed after glutamine starvation in WT and Btg1−/− MEFsTranscription regulatorATF4NUPR1KDM5BMYCSMAD7

Paper: PMC4823095
